Gene lists read by software from the paper's tables and supplementary files (Rummagene). Names were converted to human gene symbols, whatever the organism studied; row order is not kept.

Genes (1211): AAK1 ABCA1 ABHD17C ACADM ACADS ACKR3 ACKR5 ACOX1 ACTN1 ACTN4 ACTR10 ACTR6 ADAM10 ADAM23 ADAM9 ADAMTS1 ADD1 ADD3 ADGRF5 ADGRL2 ADGRL4 ADI1 ADM AFAP1L1 AFDN AFF4 AGRN AIDA AK3 AKAP12 AKR1B1 AKT1 AKT3 ALKAL2 AMOTL2 ANGPTL4 ANTXR2 ANXA2 ANXA5 AOPEP AP1B1 AP2A1 AP2A2 AP2B1 AP2M1 AP2S1 APBB2 APC APLNR APLP2 APOA1 APP APRT ARAP3 ARGLU1 ARHGAP17 ARHGAP21 ARHGAP27 ARHGAP28 ARHGAP29 ARHGAP31 ARHGAP35 ARHGDIA ARHGEF12 ARHGEF15 ARHGEF7 ARL1 ARL15 ARL4A ARL5B ARL6IP1 ARMCX1 ARMCX3 ARNT ASAH1 ASAP1 ASAP2 ASS1 ATF3 ATL2 ATP1B1 ATP2C1 ATP5MC1 ATP5ME ATP5PF ATP6AP2 ATP6V0B ATP6V0D1 ATRNL1 AURKAIP1 AVPI1 AZI2 B3GLCT B4GALT1 BACH1 BAG3 BAMBI BAZ2B BCAP31 BCAT1 BCL6B BET1 BLOC1S1 BMP1 BMP2K BMPER BMPR2 BNIP2 BNIP3 BRI3 BST2 BTBD7 BTG3 BZW2 C12orf57 C19orf53 C1QA C1QB C1QC C1QTNF1 C1orf21 C3orf38 C4BPA C5orf15 C5orf24 CALCOCO2 CALCRL CALD1 CALHM6 CALM1 CALML4 CALR CALU CAMSAP2 CANX CAPN2 CAPNS1 CAPZA2 CARMIL1 CASKIN2 CASP10 CASP3 CASP6 CASP7 CAVIN2 CAVIN3 CCDC142 CCDC25 CCDC85B CCDC93 CCL14 CCND1 CCSER1 CD151 CD163 CD164 CD200 CD2AP CD302 CD44 CD63 CD68 CD81 CD93 CDC42BPA CDC42BPB CDC42EP1 CDC42EP3 CDC42EP5 CDC50A CDH5 CDK17 CDK2AP1 CEMIP2 CERS2 CETN3 CFDP1 CFL1 CFL2 CGGBP1 CHD3 CHID1 CHMP5 CHRNB1 CHST15 CIRSR CLASP1 CLDN5 CLDND1 CLEC14A CLEC2B CLEC3B CLEC4F CLIC4 CLTA CLTB CLTC CMTM3 CMYA5 CNDP2 CNIH1 CNIH4 CNN3 CNOT6 CNP CNPY2 COG3 COL4A2 COL5A1 COL5A2 COMMD10 COMMD6 COPA COPB1 COPS3 CORO1B COX5B COX6A1 COX7A1 COX7A2 COX7C CPEB4 CPT1C CRBN CREG1 CRIM1 CRIP2 CRK CRTAP CRYL1 CSDE1 CSRP1 CSTB CTDSP2 CTDSPL CTNNA1 CTNNB1 CTNND1 CTSA CTSB CTSC CTSD CTSF CTSV CTTN CTTNBP2NL CX3CR1 CXCL14 CYBRD1 CYCS CYP20A1 CYP7B1 CYSLTR2 CYTH2 CYYR1 DAAM1 DAB2 DAG1 DAPK1 DCBLD1 DCTN2 DCTN3 DDOST DECR1 DEPP1 DHX8 DHX9 DIP2B DIPK1B DLC1 DLL4 DNAJA1 DNAJB4 DNAJC10 DNAJC13 DNAJC7 DNASE1L3 DOCK4 DPM1 DPP7 DPYSL2 DRAP1 DUSP1 DUSP6 DYNC1H1 DYNC1I2 DYNC1LI2 DYNLL1 DYNLRB1 DYNLT3 DYRK3 DYSF ECE1 ECM1 EDF1 EEA1 EFHC1 EFNA1 EFNB2 EGFL7 EGR1 EHBP1 EHD3 EIF2AK2 EIF3J EIF4A2 EIF4EBP1 EIF4G2 ELAVL1 ELF2 ELK3 ELOB ELOF1 ELOVL1 EMB EMC10 EMC3 EMC7 EMID1 EMILIN1 ENG ENO1 ENPP6 EPAS1 EPB41L2 EPHB4 EPN1 EPS15 ERGIC2 ERO1A ERP29 ESAM ETF1 ETNK1 ETS1 ETS2 ETV3 EVA1B EVI5 EXOC1 EXOC3L2 EXOC5 EXOC6 EXT1 F11R F8 FAM110D FAM111A FAM111B FAM13B FAM167B FAM171A1 FAM174B FAR1 FBH1 FBXO22 FBXO39 FCGRT FCHO2 FCHSD2 FCN2 FERMT2 FGD5 FHIP1B FKBP9 FLNB FLOT1 FLOT2 FLRT2 FLT1 FLT4 FNBP1L FNDC3A FNDC3B FNTA FOS FOSB FOXO1 FRMD4A FRMD4B FSTL1 FTL FUCA1 FUCA2 FUT8 FYTTD1 G3BP2 G6PC3 GABARAPL1 GADD45G GALNS GANAB GAPDH GARRE1 GATA4 GBA1 GBF1 GHSR GINM1 GJA1 GJA4 GLG1 GLMP GLUL GM2A GMFB GMNN GNA12 GNA14 GNAQ GNAS GNB1 GNPDA1 GNS GOLIM4 GPAA1 GPI GPR4 GPRC5B GRAMD2B GRB10 GRB14 GRN GSK3B GTF2A1 GTF2I GUSB H2AJ H2AZ1 HACD3 HADH HADHA HBP1 HDAC7 HDGFL3 HERPUD1 HES1 HEXB HGF HGS HHEX HID1 HIF1A HIGD1A HINT1 HK1 HLTF HLX HMCN1 HMOX1 HOOK3 HOXA5 HS6ST1 HSBP1 HSD3B7 HSP90B1 HSPB1 HSPG2 HYAL2 HYPK IAH1 ICAM1 ID1 ID3 IDUA IFI44 IFIT5 IFITM3 IFNAR1 IFRD1 IFT20 IGF2BP2 IGFBP4 IGFBP7 IGSF3 IL13RA1 IL13RA2 IL18 IL1R1 IL33 IL6ST IPO11 IPO4 IQSEC1 IRAK4 IRF1 ITFG1 ITGA1 ITGA5 ITGA6 ITGA9 ITGAV ITGB1 ITGB1BP1 ITGB5 ITM2A ITM2B ITPK1 ITPRID2 JAK1 JAM3 JUP KANK3 KBTBD2 KCNAB3 KCNE3 KDELR2 KDR KIAA1217 KIAA2013 KIDINS220 KIF1B KIF5B KLF10 KLF2 KLF3 KLF4 KLF7 KLF9 KLHL13 KLHL24 KPNA2 KRT10 KRTCAP2 KTN1 L1CAM LAMC1 LAMP1 LAMP2 LAMTOR2 LAMTOR3 LAMTOR5 LAP3 LAPTM4A LAPTM4B LATS2 LDB2 LDLRAD4 LEPROT LGALS3BP LGMN LHFPL2 LIFR LIMA1 LIMCH1 LIMS2 LIN7C LIPA LIX1L LMAN1 LMAN2 LMF1 LMO2 LONRF3 LPGAT1 LRP10 LRP11 LRPAP1 LRRC57 LRRC70 LRRC8A LRRC8C LSM7 LTAP1 LTBP1 LTBR LTC4S LUZP1 LXN LY9 LY96 LYPLA1 LYVE1 MACF1 MAF MAFF MAGT1 MAN1A1 MAN1C1 MAN2A1 MANF MAP1LC3A MAP4K3 MAP4K4 MAP4K5 MAP7D1 MAPK12 MASP2 MB21D2 MBNL2 MBTPS1 MCAM MCFD2 MCRIP1 MDH1 MDK MEAF6 MED6 MEF2A MEF2C MEIS2 MESD METTL9 MFF MFGE8 MFRP MFSD1 MGAT1 MGAT4B MGMT MGST1 MIA3 MICOS13 MID1 MIF MIMS2 MINDY1 MKKS MLKL MLLT10 MMP14 MMRN2 MORF4L1 MORF4L2 MPP1 MPZL1 MRC1 MRPL17 MRPL27 MRPL33 MRPS21 MS4A7 MSL3 MSN MT-ATP6 MT-CO2 MT-CO3 MT-CYB MT-ND1 MT-ND2 MT-ND4 MT-ND4L MTCH1 MTSS1 MVP MX1 MX2 MYADM MYCT1 MYDGF MYLIP MYO10 MYO1C MYO5A MYO6 MYO7A NAA20 NBR1 NCK1 NCK2 NCKAP1 NCOA7 NCSTN NDFIP1 NDFIP2 NDUFA1 NDUFA8 NDUFAB1 NDUFAF3 NDUFB2 NDUFC2 NDUFS6 NECAP2 NEDD8 NELL2 NET1 NEURL1B NFE2L1 NFE2L2 NFIB NFIC NHERF2 NID1 NIPA2 NONO NOS3 NOSTRIN NOTCH1 NOTCH4 NPC2 NPL NPR1 NPR3 NPTN NR2F1 NR2F2 NR5A2 NRAS NREP NRP1 NRP2 NSRP1 NT5C NTAN1 NUDC NUFIP2 NUMB NUPR1 OAS2 OAZ2 OIT3 OLFM1 ORAI1 OSBPL1A OSBPL9 OSMR P4HA1 P4HB PAFAH1B2 PAIP1 PALM2AKAP2 PAM PAPSS1 PARVA PBX1 PCDH12 PCDH17 PCDHGA4 PCF11 PCM1 PCMTD1 PCYOX1 PDCD5 PDCD6 PDE2A PDHB PDIA3 PDIA4 PDIA6 PDK1 PDK4 PDLIM1 PDLIM5 PDXK PEA15 PEAR1 PECAM1 PELO PFDN1 PFDN4 PFKL PGM2 PGRMC1 PHACTR2 PHB1 PHC2 PHLDB2 PICALM PIK3C2A PIM3 PJA2 PKN2 PKP4 PLAAT3 PLD3 PLEC PLEKHA1 PLEKHF2 PLEKHG1 PLEKHO1 PLIN2 PLIN3 PLK2 PLOD1 PLOD3 PLPP1 PLS3 PLSCR1 PLTP PLVAP PLXDC2 PLXND1 PML PMP22 PNPLA2 PNRC2 POC1A POLB POLR2F POLR2I POMP PPFIBP1 PPHLN1 PPIA PPIB PPIC PPM1K PPP1CB PPP1R10 PPP1R14B PPP1R15A PPP2CB PPP2R1A PPP4R3B PPP6R3 PRCP PRDX4 PRELID1 PRICKLE1 PRKAR1A PRKCE PRKCSH PRMT1 PROS1 PRSS23 PSAP PSEN2 PSENEN PSMA6 PSMA7 PSMC2 PSMD1 PSMD13 PSMD3 PTN PTOV1 PTPA PTPN11 PTPRB PTPRM PTTG1IP PXDN PXK PXN QKI QPCT QSER1 RAB10 RAB11A RAB11B RAB18 RAB1A RAB1B RAB2A RAB3GAP2 RAB40B RAB5C RAB7A RABAC1 RABGAP1L RAC1 RALA RALB RAMP2 RAMP3 RANBP2 RAPGEF2 RARRES2 RASD1 RASGRP3 RASSF6 RB1CC1 RBM22 RBMS1 RBMS2 RBMS3 RBP1 RBPMS RCBTB2 REEP3 RELL1 RER1 RESF1 REXO2 RFC2 RFTN1 RGL1 RGL2 RHEB RHOA RHOB RIPK1 RIPOR1 RND3 RNF115 RNF122 RNF14 RNF19B RNF2 RNF38 ROBO1 ROBO4 RPL7L1 RPN1 RPN2 RPS28 RPS6KA3 RRAS RRBP1 RSU1 RTN4 RTN4RL2 RTRAF RUNX1T1 S1PR1 SAE1 SASH1 SBDS SBF2 SCAND1 SCARB1 SCARB2 SCP2 SDC3 SDCBP SDF4 SDHB SDHC SDHD SEC11A SEC61A1 SEC61G SEC62 SEC63 SECISBP2L SEL1L SELENOF SELENOH SELENOM SELENOP SELENOT SELENOW SEMA3A SEMA3F SEMA6A SENP6 SEPTIN10 SEPTIN2 SERF2 SERINC1 SERINC3 SERPING1 SERPINH1 SERTAD1 SETX SFT2D1 SGK1 SH3BGRL2 SH3BP5 SH3GL1 SH3GLB1 SH3GLB2 SH3TC1 SHC1 SHE SHFL SHISA5 SIAH1 SIRT2 SKA2 SLC12A7 SLC1A5 SLC25A25 SLC29A1 SLC30A5 SLC30A7 SLC35A1 SLC35B1 SLC38A2 SLC38A9 SLC39A1 SLC39A10 SLC39A7 SLC39A8 SLC40A1 SLC43A2 SLC44A2 SLC48A1 SLC7A7 SLC9A9 SLK SMAD2 SMAD5 SMAD6 SMAD7 SMAP1 SMARCE1 SMIM15 SMTN SNAP23 SNRK SNTB2 SNX13 SNX18 SNX2 SNX6 SNX9 SOCS1 SOCS3 SOD3 SOX17 SOX18 SPAG9 SPARC SPATS2 SPCS1 SPCS2 SPCS3 SPIN1 SPRED1 SPTAN1 SPTBN1 SPTLC1 SPTLC2 SREK1 SRI SRM SRP14 SRPRA SS18 SS18L2 SSR2 ST3GAL5 ST3GAL6 ST8SIA4 ST8SIA5 STAB1 STAP1 STAT3 STAU1 STC1 STK25 STOM STRAP STRN4 STX12 STX2 STX8 STXBP1 SUMF1 SUMO1 SURF4 SWAP70 SYPL1 SYS1 SYT2 TAF11 TAMALIN TAOK2 TAX1BP3 TBC1D9B TBCD TCEA2 TCF12 TCF4 TCF7L2 TCN2 TEK TFG TGFBR2 TGFBR3 THBS1 TIAM1 TIE1 TIFA TIMD4 TIMM10 TIMM8B TIMP3 TINAGL1 TJP1 TLE5 TLNRD1 TM2D1 TM2D2 TM4SF1 TM4SF18 TM9SF2 TM9SF3 TMBIM1 TMBIM6 TMCC3 TMED10 TMED5 TMED7 TMEM106A TMEM106C TMEM11 TMEM127 TMEM147 TMEM165 TMEM204 TMEM205 TMEM208 TMEM214 TMEM243 TMEM248 TMEM259 TMEM50A TMEM59 TMEM87A TMEM88 TMEM9B TMOD3 TMSB15B TMX3 TNFRSF1A TNFRSF21 TNKS2 TNPO1 TNRC18 TNS2 TOLLIP TOMM7 TOP2B TOPORS TOR1AIP2 TOR4A TPD52 TPI1 TPM4 TPP1 TRA2B TRIB2 TRIM8 TRIOBP TRMT112 TSC22D1 TSC22D2 TSPAN11 TSPAN13 TSPAN14 TSPAN3 TSPAN4 TSPAN6 TSPAN9 TTC3 TTYH3 TUBA1B TUBB4B TUBB6 TXNDC12 TXNDC17 TXNIP TXNRD1 UBAC1 UBC UBL5 UBXN8 UGCG UGT8 ULK2 UPP1 UQCC3 UQCR10 USO1 USP6NL VAMP5 VAPA VAT1 VAV3 VCAM1 VDAC1 VGLL4 VMO1 VMP1 VPS25 VPS29 VPS35 VPS36 VTA1 WASF2 WASF3 WASHC4 WASL WBP1L WDR82 WDR83OS WRNIP1 WSB1 WSB2 WSCD1 WWC3 WWP1 WWTR1 XBP1 XPNPEP1 YAP1 YBX1 YBX3 YES1 YIPF3 YIPF4 YIPF5 YPEL2 YWHAH YWHAQ ZC3H14 ZCCHC24 ZDHHC20 ZDHHC3 ZFAND5 ZFP36 ZFYVE16 ZFYVE21 ZMIZ1 ZMYND11 ZMYND8 ZNF664 ZNFX1 ZSWIM8
Column: ADVS-11-2403095-s017.xlsb-Endothelial_cells_DEGs-gene

Genes (563): AAK1 ABCA1 ABCC5 ABHD12 ABR ACADM ACER3 ACO2 ACP2 ACP5 ACSF2 ADA2 ADAM28 ADAM9 ADAP2 ADGRG6 ADI1 ADISSP ADORA3 AIF1 AKR1B1 AKR7A2 ALOX5AP ANAPC13 ANXA2 ANXA5 AP1B1 AP2A2 AP2M1 AP2S1 APBB1IP APLP2 APOE APP ARHGAP17 ARHGDIA ARL2 ARL5A ARL6IP1 ARL8B ARMCX3 ARPC1B ARPC4 ARRB2 ARRDC3 ASAH1 ATF3 ATG3 ATP1B1 ATP2B1 ATP5MC1 ATP5MC2 ATP5MC3 ATP5ME ATP5PF ATP6AP1 ATP6AP2 ATP6V0B ATP6V0D1 ATP6V1A ATP6V1B2 ATP6V1F ATP6V1G1 ATP6V1G3 AXL B2M BANK1 BATF3 BCAP31 BCAT1 BLOC1S1 BLVRB BNIP3 BRI3 BST2 C1QA C1QB C1QC C2 C3orf38 C4BPA CADM1 CALCOCO2 CALHM6 CALR CALU CANX CAPZA2 CARMIL1 CASP10 CAT CCDC88A CCDC93 CCL14 CCL4 CCL8 CCNG1 CD14 CD163 CD2AP CD300C CD302 CD4 CD63 CD68 CD81 CD82 CD86 CDH5 CEBPZ CEPT1 CFD CFP CIB1 CIRSR CISD2 CISD3 CLEC4F CLPTM1L CLTA CLTB CMTM3 CMYA5 CNDP2 COLGALT1 CORO1B COX4I1 COX5A COX5B COX6A1 COX7C COX8A CREB3 CREG1 CRK CSF1R CSRP1 CSRP2 CST3 CSTB CTSA CTSB CTSD CTSH CTSS CTSZ CUTA CUX1 CXCL10 CYBA CYBB CYBRD1 CYP20A1 DBI DBNL DCXR DDIT4 DDOST DDRGK1 DHRS3 DNAJB1 DNAJB4 DNASE1L1 DNASE2 DOCK4 DPP7 DRAM2 DUSP1 DYNC1I2 DYNLL1 EBI3 EGFL7 EIF4EBP1 ENO1 EPB41L2 EPB41L3 ERP29 ESD ETHE1 EVL FAM91A1 FCER1G FCGR3A FCGRT FCHO2 FERMT3 FGD2 FJX1 FKBP5 FOLR1 FOS FRMD4B FTL FUCA1 FUNDC2 GADD45B GADD45G GAPDH GBA1 GGA2 GHSR GINM1 GLIPR1 GLMP GLUL GM2A GMFG GNAI2 GNG10 GNPDA2 GNS GPD1L GPI GPNMB GPR34 GPX1 GPX4 GRB2 GRK3 GRN GSDMD GSTO1 GUSB HAVCR2 HCK HEXB HGS HMOX1 HNMT HPGD HPRT1 HSBP1 HSP90B1 HSPA8 HSPB1 HSPD1 HSPE1 HSPH1 ICAM1 ICAM2 ID1 ID2 ID3 IDH2 IFI30 IFITM1 IFITM3 IFNGR2 IGSF6 IL10RA IL18 INSIG1 IPO5 IQGAP2 IRF5 ITGA9 ITGAV ITGB2 ITGB5 ITM2B KIAA2013 KLF2 KRTCAP2 LAMP1 LAMTOR2 LAMTOR3 LAMTOR4 LAMTOR5 LAP3 LAPTM4A LGALS3BP LGALS8 LGMN LIPA LRPAP1 LRRC25 LRRC8D LY86 LY96 MAF MAGT1 MAN2A1 MAN2B1 MARCKS MAT2B MDH1 MESD MGAT1 MGAT4A MICOS13 MIF MLF2 MMP14 MPC2 MPP1 MRPL24 MRPL33 MRPL57 MSL3 MSMB MSR1 MT-ATP6 MT-CO1 MT-CO2 MT-CO3 MT-CYB MT-ND1 MT-ND2 MT-ND3 MT-ND5 MTCH1 MX1 MX2 MYDGF NAAA NAGK NAP1L1 NCF4 NCKAP1L NCOA4 NDRG2 NDUFA2 NDUFB10 NDUFB3 NDUFB4 NDUFB6 NDUFC2 NDUFS3 NDUFS6 NDUFV2 NECAP2 NEDD8 NFAM1 NFE2L2 NFKBIZ NME2 NPC2 NPL NR3C1 NR4A1 NRIP1 NRP1 NT5C2 NUPR1 NXT2 OAS2 OGDH OGFRL1 OS9 OSBPL11 OSBPL1A OSTC OTULINL P4HA1 P4HB PAMR1 PARK7 PDCD4 PDCD5 PDGFC PDHB PDIA3 PDIA4 PDIA6 PDK4 PDXK PHB1 PID1 PIK3AP1 PITHD1 PJA2 PLAAT3 PLD3 PLEK PLEKHO1 PLGRKT PLIN2 PLVAP PLXND1 POLB POMP POR PPIA PPIB PPT1 PRAM1 PRCP PRDX1 PRDX4 PRKACB PRPS2 PRR13 PRXL2A PSAP PSENEN PSMA3 PSMA6 PSMB10 PSMB2 PSME1 PSMG4 PTPN18 PTPRJ PTTG1IP PYCARD QKI RAB10 RAB32 RAB40B RAB5C RABAC1 RAC1 RAMP2 RASGEF1B RELL1 RESF1 RGCC RGL1 RGS10 RGS18 RGS19 RGS2 RHOA RHOB RNF13 RNF181 RNH1 ROMO1 RPIA RRAGC RTN4 S100A11 SASH1 SAT1 SCARB2 SCD SCP2 SCPEP1 SDC2 SDC3 SDCBP SDF4 SDHB SDHD SEC11A SEC61B SELENOH SELENOP SELENOT SERF2 SERPING1 SFT2D1 SGK1 SGMS1 SGPP1 SH3GLB1 SHTN1 SIGLEC1 SIRPA SLC25A4 SLC25A5 SLC38A6 SLC39A10 SLC3A2 SLC40A1 SLC43A2 SLC48A1 SLC49A3 SLC7A7 SLC7A8 SLC8B1 SLCO2B1 SMDT1 SMIM15 SMPDL3A SNAP23 SNX10 SNX18 SNX2 SNX6 SNX9 SPCS1 SPCS2 SPI1 SPON2 SQSTM1 SRI SSR3 ST13 STARD3NL STAT2 STPG4 STX12 SUMO1 TALDO1 TBC1D1 TBC1D9B TCF7L2 TENT2 TENT5A TFEC TFPI2 TGFBI TGIF2-RAB5IF TIMD4 TIMM8B TKT TLR4 TLR8 TM2D1 TM2D2 TMBIM6 TMEM223 TMEM245 TMEM26 TMEM59 TMEM60 TMEM86A TMEM9B TMSB10 TMSB4X TNF TNFAIP3 TNFRSF21 TNS3 TOMM7 TOR4A TP53INP1 TPD52 TPI1 TPM2 TPP1 TSPAN11 TSPAN4 TTC3 TWF2 TXNDC17 TXNIP TXNL1 TYROBP UBB UBC UNC93B1 UQCR10 UQCRQ USP8 VAPB VAV1 VCAM1 VMP1 VPS26A VPS29 VPS35 VSIG4 WASHC3 WDR83OS WSB1 YKT6 ZDHHC3 ZEB2 ZFAND5 ZFP36 ZFYVE21
Column: ADVS-11-2403095-s017.xlsb-Kupffer_cells_DEGs-gene

Genes (414): ABI1 ACAP2 ACSL1 ACSL4 ACTN1 ACTR2 ACTR3 ADAM10 ADAM8 ADD3 ADGRE5 AHCTF1 AKT1 ALOX5AP ANXA1 APBB1IP ARF1 ARF4 ARHGDIB ARHGEF2 ARL5B ARPC2 ARPC5 ARRB2 ARRDC4 ATF3 ATG2A ATP6V0B AZIN1 B2M BACH1 BCL2A1 BHLHE40 BIRC3 BNIP3L BRD4 BRI3 C21orf91 C5AR1 C5AR2 C6orf62 CAP1 CAPZA1 CBLB CCL23 CCND2 CCND3 CCNG2 CCNI CCPG1 CCR1 CD164 CD44 CD47 CD48 CD53 CD69 CD9 CDC42 CDK2AP2 CDKN1A CDV3 CEBPB CFD CHD1 CHD4 CHIC2 CHMP2A CHMP4B CLIP1 CLK1 CLTC CORO1A CORO1C COXFA4L3 CPD CPNE3 CREM CRLF3 CSF2RB CSF3R CSNK1A1 CSRNP1 CTNNB1 CTRC CTSD CXCL2 CXCL8 CXCR4 CYBA CYTIP DDIT4 DDX17 DDX3X DDX6 DEGS1 DENND11 DENND5A DIAPH1 DNAJA1 DOCK2 DOCK8 DUSP1 DUSP2 ECM1 EDEM1 EIF2AK2 ELF1 ELL EMB EP300 ETF1 ETS2 EVI2B FAABTP FBXO9 FCER1G FCGR3A FERMT3 FGD3 FGL2 FGR FLI1 FLNA FNBP1 FOLR1 FTL FYB1 G0S2 G6PD GADD45A GAPDH GMFG GNAI2 GNAI3 GNB1 GNG10 GPAT4 GPBP1 GPCPD1 GPI GRB2 GRK2 GRK6 GRN GSE1 GYG1 HCK HCLS1 HIP1R HK3 HMGB2 ID2 IER3 IFI44L IFIT1 IFITM1 IFITM3 IFNGR1 IPMK IQGAP1 IRF2 ISG15 ITGA4 ITGAM ITGB2 ITM2B ITM2C ITSN2 IVNS1ABP JMJD1C KDM7A KLF2 KLF6 KMT2E KRAS LAMP1 LAMP2 LAMTOR1 LAMTOR4 LAPTM4A LAPTM5 LASP1 LAT2 LBR LCP1 LCP2 LDHA LENG8 LGALS3 LITAF LMNB1 LRP10 LRRFIP1 LRRK2 LYN MAP1LC3B MAP2K2 MAP2K3 MAP3K8 MAPK1 MAPK1IP1L MAPRE1 MARCHF6 MARCKS MAX MBOAT7 MED13L MEGF9 MGAT4A MGST1 MIER1 MMP9 MOB1A MPC2 MSN MSRB1 MXD1 MYADM MYCBP2 MYL12A MYO1F NAMPT NDEL1 NDFIP1 NDFIP2 NDUFB2 NFIL3 NFKB1 NFKBIA NFKBIZ NHERF1 NIN NIPBL NOTCH2 NR4A3 NT5C2 NT5C3A NT5DC2 OAZ1 ODC1 OGA OSTF1 PADI4 PAK2 PARP12 PCF11 PDE4B PDLIM7 PELI1 PET100 PFKFB3 PGK1 PHACTR1 PHF11 PICALM PIM1 PKN1 PLAU PLAUR PLEK PLP2 PLXNC1 PNP PNPLA8 PNRC1 PPP1R12A PPP1R15A PPP1R18 PPP1R3B PPP2CA PPP2R2A PPP3CA PRDX5 PRKCB PRKD3 PTBP3 PTPN1 PTPN12 PTPRC PYGL QKI R3HDM4 RAB11A RAB18 RAB1A RAB31 RAB5A RAB7A RAB8B RABGEF1 RAC1 RAC2 RALBP1 RAP1A RARA RBPJ RETN RGS18 RGS19 RGS2 RHOA RHOB RIN3 RIOK3 RNF10 RNF121 RNF13 RNF149 RNF19A ROCK1 ROCK2 ROGDI RPS6KA1 RRM2 RTF2 S100A11 S100A12 S100A8 SAMD9 SAMSN1 SARAF SAT1 SCAF11 SDCBP SDS SEC62 SELL SEMA4A SEPTIN9 SERINC1 SERPINB1 SF3B1 SGK1 SH3KBP1 SHOC2 SIPA1 SKAP2 SLC25A36 SMAP2 SMARCA5 SNX10 SNX3 SORL1 SP3 SPI1 SQSTM1 SRGN SRI SRSF5 SSR1 ST8SIA4 STAG2 STAT1 STK17A STK17B STK4 STX11 SULT1A3 SUPT4H1 TAGAP TALDO1 TAX1BP1 TKT TLN1 TMBIM6 TMCO1 TMEM154 TMOD3 TNFAIP3 TNFAIP6 TNFRSF1B TOP1 TP53INP1 TPM3 TPT1 TRAM1 TREM1 TRIB1 TRIM22 TSC22D3 TSPO TUT7 TXN TXNIP TYROBP UBC UBE2B UBE2D2 UBE2D3 UBE2H UBN1 UCP2 UPP1 USP15 VASP VIM VPS37B VPS4B VSIR WAC WAPL WAS WBP2 WIPF1 WSB1 WTAP YPEL3 ZBTB22 ZDHHC18 ZFAND5 ZFAND6 ZFP36 ZYX
Column: ADVS-11-2403095-s017.xlsb-Neutrophils_DEGs-gene

Genes (512): AAMP ABHD5 ABR ACER3 ACTR3 ADA2 ADAM9 ADAMTSL4 ADORA3 AEBP2 AGO2 AHR AIF1 AKAP11 AKR1A1 ALCAM AMPD3 ANXA2 ANXA5 AP2S1 AP3S1 APLF APOE AQP3 AREG ARF6 ARFGAP3 ARHGAP1 ARID4A ARL2 ARL4C ARL8A ARPC1B ARPC2 ARPC3 ARPC4 ARRB1 ARRDC2 ATF3 ATG3 ATP1A1 ATP1B1 ATP2B1 ATP6AP1 ATP6V0B ATP6V1A ATP6V1C1 ATP6V1F AXL BAIAP2 BANK1 BAZ1A BCAP31 BCL2A1 BHLHE40 BIRC3 BLNK BLOC1S1 BMP2K BTF3 BTK C11orf58 C1orf35 CACUL1 CAMLG CAPG CAPN2 CAPZA2 CARD9 CASP1 CCDC134 CCDC6 CCDC88A CCNG1 CCR7 CD300C CD36 CD40 CD48 CD58 CD63 CD81 CD86 CD9 CDKN1A CEP170 CFD CFL1 CFP CHD9 CHSY1 CIITA CKB CKS2 CLIC2 CMTM7 CNN2 CNOT9 COPG2 CORO1C COX5A COX7C COXFA4L3 CPSF6 CREB5 CRIP1 CRYBG1 CSF1R CSF2RB CSGALNACT2 CSK CSRP1 CST3 CSTB CTRC CTSB CTSH CTSS CTSZ CYBA CYCS CYTH1 CYTH4 DDX5 DEGS1 DENND4A DEPTOR DHRS3 DHRS9 DNASE1L1 DNTTIP2 DOCK11 DOCK4 DPYSL2 DR1 DRAP1 DTNBP1 DUSP5 DYNC1I1 EBI3 ECI2 ECM1 EDDM3B EEF1A1 EEF1B2 EFR3A EIF1AX EIF3E EIF3H EIF3M EIF4E ELL2 ELOVL5 EMILIN2 EMP3 EPAS1 EPB41L2 EPS8 ERO1A ESD ESYT1 ESYT2 ETV3 ETV6 EVL FAABTP FADS3 FASN FBP1 FCER1G FCGR3A FCGRT FCRLA FDPS FERMT3 FGD2 FLT3 FOS FOSB FZD5 GABARAPL2 GADD45B GALK1 GALNT1 GDI2 GGA2 GLA GLIPR2 GNA13 GNAI2 GNAQ GPR137B GPR183 GPR34 GPR35 GPX1 GPX4 GRB2 GRK3 GSE1 GSN GTF2F2 GUSB H3-3A HAVCR2 HBEGF HIGD1A HINT1 HIPK3 HLA-DOB HLA-DRA HMG20B HNRNPDL HPS3 HSP90AA1 HSP90AB1 ICAM1 ID2 IDH1 IDH2 IDI1 IFI30 IFITM1 IFITM3 IFNGR2 IFRD1 IGF2BP3 IL13RA1 IL18 IL1A INPP5F INSIG1 IRAK2 IRF2BP2 IRF4 IRF5 IRF8 ITGB7 JAML JDP2 JOSD1 KARS1 KDM6B KIF5B KLF10 KLF13 KLF4 KPNA4 LAMP2 LAMTOR1 LAMTOR5 LAP3 LGALS1 LIMD1 LIPA LITAF LMNA LPGAT1 LRRC8D LRRFIP1 LY86 LYN MACF1 MACROH2A1 MAFF MAN1A1 MAN2B1 MAP2K1 MAPRE1 MAT2B MCUB MED13L MEF2C METRNL MIDN MIF MILR1 MKNK2 MORF4L1 MPC2 MPP1 MREG MS4A2 MTMR6 MTSS1 MVP MYADM MYL12A MYO1G MYOF NAAA NAGA NAMPT NAP1L1 NAPSA NAV1 NCF4 NDEL1 NDRG1 NDUFB10 NDUFB4 NFKB1 NFKBIE NIBAN1 NOTCH2 NPC2 NR4A1 NR4A3 NSMCE1 ODC1 OGFRL1 OSBPL9 OSTC OXCT1 P2RY8 PARM1 PAXX PDCD4 PDE4B PDGFB PDXK PEA15 PECAM1 PFDN1 PFKFB3 PHACTR1 PHLDA2 PIKFYVE PIM3 PIP4K2A PKIB PLA2G7 PLAUR PLBD1 PLCB2 PLCD1 PLD4 PLEKHM2 PLP2 PMEPA1 POLB PPA1 PPAN PPFIA1 PPP1CB PRCP PRDX1 PRDX2 PRDX5 PRKCB PRP4K PRR13 PRRG4 PSMA4 PSMA6 PSME1 PTMA PTPRE PYCARD QKI RAB5A RAC1 RACK1 RALA RAN RAPGEF1 RARA RASA3 RASSF4 RASSF5 RBPJ REEP5 REL RELL1 RGCC RGS10 RGS18 RGS19 RHEB RHOA RHOB RHOQ RIN3 RNF181 RNH1 RP2 RPL10 RPL10A RPL14 RPL21 RPL22L1 RPL3 RPL36AL RPL37 RPL7 RPS12 RPS15 RPS19 RPS20 RPS23 RPS27A RPS3A RPS4X RPS9 RPSA RRAGC RTF2 RUNX1 RUNX2 RUNX3 RYBP S100A10 S100A4 S100A6 SAT1 SEC61B SELENOH SERPINB1 SERPINB6 SERPINB9 SGPP1 SH3BGRL3 SH3GLB1 SINHCAF SIRPA SKIL SLC15A4 SLC25A3 SLC25A5 SLC25A6 SLC44A1 SLC46A3 SLC49A3 SLC4A7 SLC66A3 SLC71A1 SMARCA4 SMC6 SMDT1 SMNDC1 SMS SNAP23 SNAP29 SNAPC1 SNX8 SNX9 SPAG9 SPI1 SPINT2 SRC SREBF2 SSR1 SSR4 STING1 STOM STPG4 STX12 SUMO2 TAF10 TAF12 TAMALIN TAPT1 TAX1BP3 TCF4 TDG TENT5C TGFB1 THEMIS2 TIMP1 TIPARP TMED10 TMEM109 TMEM50A TMSB10 TMSB4X TMX4 TOB2 TP53I11 TPM3 TPM4 TRAF5 TRIM47 TSPAN13 TSPAN3 TUBB2B TWF2 TYROBP UAP1 UBXN1 UCP2 UNC119 UNC93B1 UVRAG VAC14 VBP1 VCL VIM VPS41 VRK2 WARS1 WDR1 WDR83OS YKT6 YWHAB YWHAH YWHAZ ZC3H12A ZEB2 ZFAND5 ZFP36 ZMIZ1 ZNRF2
Column: ADVS-11-2403095-s017.xlsb-cDC2_DEGs-gene

Genes (719): ABCB10 ABI1 ACAA1 ACSS3 ADA2 ADAM19 ADAM9 ADAR ADGRG5 AFF1 AIF1 ANKRD12 ANKRD28 ANXA1 AP3S1 APBB1IP APC APH1A APLF APMAP ARCN1 ARFGAP3 ARGLU1 ARHGAP17 ARHGAP27 ARID1B ARNT ARRDC3 ASB1 ATAD1 ATF3 ATF4 ATOSA ATP11B ATP13A2 ATP13A3 ATP1B1 ATP2B4 ATP5F1C ATP5ME ATP6AP1 ATP6V1C1 AZIN1 B2M B4GALT1 BAG2 BAZ1A BAZ2A BCL11A BET1 BID BIRC6 BLNK BLOC1S1 BMP2K BRD2 BRD7 BRIX1 BRWD1 BTAF1 BTG1 BTK C15orf40 C1orf21 C6orf62 C9orf78 CALM1 CAMK2D CANX CBX4 CCDC12 CCDC186 CCDC50 CCDC69 CCDC88A CCNL1 CCSER1 CD247 CD2AP CD36 CD4 CD47 CD84 CD86 CD8B CDIP1 CDKN1A CDNF CFD CHD4 CHD9 CHID1 CHMP4B CIART CKS2 CLEC12A CLPTM1L CMKLR1 CNIH4 CNP CNPY3 COBLL1 COLGALT1 COMMD3 COPB1 COPB2 COX20 COX7A2L COX7C CPEB2 CPNE1 CPPED1 CREB3L2 CRHBP CSF2RB CSGALNACT2 CST3 CSTB CTSB CTSC CTSH CTSS CUX1 CYB561A3 CYBA CYBB CYBRD1 CYTH4 DAPK1 DCAF1 DCAF6 DDX17 DDX5 DEAF1 DENND4B DERL1 DERL3 DHRS9 DNAJA1 DNAJB1 DNAJB4 DNAJC1 DNAJC13 DNASE1L1 DOCK10 DSC2 DTX3 DUSP1 DUSP22 DUSP5 DYNLL2 EDEM1 EDEM3 EEF1A1 EGR1 EIF1AX EIF1B EIF2AK2 EIF4A2 EIF4E3 EIF4EBP2 ELOVL1 EMG1 ENTPD1 EPHX2 EPRS1 EPS15 EPS8 EPSTI1 ERGIC2 ERLEC1 ERO1A ERO1B ERP29 ERP44 EVI2B FABP5 FADS3 FAM50A FBRSL1 FBXO39 FBXW11 FCER1G FCHSD2 FCRLA FDX1 FEM1C FER FHL3 FLT3 FMNL2 FNBP1 FNDC3A FNDC7 FOSB FOXN2 FOXN3 FOXP1 FRYL FUS FYB1 FYTTD1 GADD45A GADD45G GALNT1 GAPT GAS7 GDI2 GGCX GLA GLG1 GLIPR1 GLRX3 GMFB GNA15 GNAT3 GNG10 GNPDA1 GNPTAB GOLGB1 GOLM1 GPD1L GPR155 GPR174 GPR183 GPR34 GRN GTF2E2 GTF2F2 GTF2I GUCY1B1 H1-3 H2BC21 H2BC5 HACD4 HADH HBS1L HDAC9 HDGF HDIP1 HELLS HERPUD1 HHEX HM13 HMCES HNRNPA2B1 HNRNPDL HNRNPH1 HNRNPH3 HNRNPU HSP90AA1 HSP90AB1 HSP90B1 HSPA5 HSPA6 HSPA8 HSPD1 HSPE1 HSPH1 HTT HYOU1 ICAM2 IDI1 IFI44L IFNAR1 IFNGR2 IFRD1 IGLL5 IGSF8 IL10RA IL10RB IL18 IL27RA IL6R INPP4A INPP5F INSIG1 IPO4 IPO7 IQGAP2 IRF2BP2 IRF4 IRF5 IRF7 IRF8 ISCU ITGA4 ITGB5 ITM2C JAML JMJD1C KANSL2 KIF1B KLF13 KLF4 KLF6 KLHL15 KMT2C KPNA4 KRTCAP2 KTN1 LAMP2 LAMTOR4 LAP3 LENG8 LGALS1 LIMD1 LIN37 LMAN1 LMBRD2 LMTK2 LPGAT1 LRCH3 LRP12 LRP8 LRRC25 LRRC8D LSM14A LTBP1 LUC7L3 LYN M6PR MACROH2A1 MAGT1 MAMDC4 MAN2A1 MAN2B1 MANF MAP4K4 MAPKAPK2 MAPRE2 MAT2A MAT2B MBIP MCCC1 MCFD2 MCOLN2 MDFIC MED13 MED13L MED30 MEF2C MEF2D MEMO1 MFAP2 MFSD1 MGAT1 MGAT5 MGP MIDN MKNK2 MLLT10 MMD MOB1A MORF4L1 MORF4L2 MPC2 MRPL57 MRPS18A MSL2 MT-CYB MT-ND6 MTDH MTERF2 MTSS1 MVP MX1 MYDGF MZB1 NABP1 NANS NCF4 NDFIP1 NDRG4 NDUFB3 NDUFB9 NEGR1 NELL2 NFE2L3 NIN NKTR NNT NOP56 NOVA1 NPC2 NPLOC4 NR4A3 NRBP2 NRP1 NRP2 NUDC NUFIP2 NUSAP1 OGFRL1 OGT OS9 OSBPL11 OSBPL9 OSTC OXR1 P2RY14 P2RY6 PABPC1 PABPN1 PAM16 PANK3 PAQR5 PARM1 PAXX PCDHGA4 PCF11 PDCD4 PDE4B PDIA3 PDIA4 PDIA6 PDRG1 PDXK PEA15 PGLS PHF6 PIK3AP1 PJA2 PKN2 PLA2G7 PLAAT3 PLCB2 PLD4 PLEKHA2 PLEKHM2 PLP2 PNISR PNN PNRC1 PODXL2 POLB PPIB PPIF PPP1R10 PPP1R14B PPP3CA PPP3CB PRDM2 PRDX2 PRDX5 PRKCB PRKCD PRKD3 PRP4K PRR13 PRXL2A PSENEN PSMA4 PSMA6 PTMA PTPRA PTPRE PTS PYCARD QSOX1 QSOX2 RAB22A RAB2A RABGAP1 RABGAP1L RALGAPA1 RALGPS2 RAP1A RASAL2 RASSF2 RASSF3 RASSF4 RBBP6 RBIS RBM18 REEP5 REV1 RGCC RGS1 RGS2 RHBDF2 RHEB RHOA RHOB RIPOR1 RLIM RMND5A RNF216 RPL22L1 RPL36AL RPL39 RPN1 RPN2 RPS27L RPS6KA3 RPS6KA5 RRAGC RRBP1 RRP1B RSRP1 RTF2 RUFY1 RUNX1 RUNX2 S100Z SAMSN1 SCAF11 SCAMP3 SCARB1 SCARB2 SDC2 SDHB SEC11A SEC31A SEC61A1 SEC61B SEC61G SEC63 SELENBP1 SELENOH SELENOS SELENOT SEPTIN11 SEPTIN9 SERHL2 SERINC3 SERINC5 SERP1 SERPINB10 SERPINB6 SERPINB9 SETD2 SETD3 SETX SH3BGRL3 SH3GLB1 SINHCAF SKIL SLC10A1 SLC15A4 SLC1A4 SLC23A2 SLC25A24 SLC25A38 SLC25A5 SLC2A6 SLC30A1 SLC38A2 SLC39A14 SLC44A1 SLC44A2 SLC46A3 SLC49A3 SLC4A4 SLC50A1 SLC5A3 SLC7A1 SMAD5 SMARCA4 SMARCAD1 SMIM14 SMIM19 SMIM5 SMNDC1 SMS SND1 SNRNP70 SNX9 SOCS1 SOCS3 SOD1 SP110 SPAG9 SPATS2 SPATS2L SPCS1 SPCS2 SPCS3 SPEN SPIB SPPL2A SRC SREBF2 SRM SRP14 SRP19 SRPRA SRPRB SRRM2 SRSF1 SRSF2 SRSF3 SRSF6 SRSF7 SSB SSR1 SSR2 SSR3 SSR4 ST6GALNAC4 ST8SIA4 STAMBPL1 STAT1 STAT2 STAT3 STING1 STK24 STRN3 STT3B STX7 STX8 SUCO SULF1 SURF4 SYK SYPL1 TAC1 TAF1D TAF7 TAMALIN TASL TASOR TAX1BP1 TBC1D9B TBCA TCF12 TCF4 TCF7 TCIRG1 TCP1 TENT5C TEX30 TGFBI TGFBR1 TGFBR2 THOC2 TIAL1 TLE4 TLR3 TM2D1 TM2D2 TM9SF3 TMCO1 TMED5 TMED7 TMEM107 TMEM109 TMEM131 TMEM248 TMEM50A TMEM59 TMX3 TMX4 TNF TNFAIP8 TNFRSF21 TNPO1 TNRC6A TOB2 TP53I11 TPM3 TPM4 TPRA1 TRA2A TRA2B TRAFD1 TRAM1 TRIM22 TRIM24 TSC22D1 TSC22D2 TSPAN3 TSPAN33 TTC14 TTC7A TTLL7 TUBA4A TUBB4B TXNDC17 TXNDC5 UBALD2 UBB UBC UBE2J1 UBE2Q1 UGCG UMAD1 UNC93B1 UPF3B USO1 USP15 USP24 UVRAG VASH2 VBP1 VCL VDAC1 VIM VMP1 VPREB1 VPS36 VRK2 WASF3 WASHC4 WDR37 WDR74 WDR83OS XBP1 YIPF4 YPEL2 ZBTB10 ZBTB18 ZDHHC9 ZEB2 ZFAND2A ZFP36 ZMYND8 ZNF644 ZRANB2
Column: ADVS-11-2403095-s017.xlsb-pDC_DEGs-gene

Genes (420): ABI1 ACSL1 ACTN1 ACTR2 ACTR3 ADAM10 ADAM8 ADD3 AGFG1 AKIRIN1 ALDH2 ALOX15 ALOX5AP ALPL ANP32E ANXA1 ANXA11 ANXA2 ANXA4 AP1S2 AP3S1 APMAP ARF1 ARG2 ARHGAP30 ARHGAP45 ARHGAP9 ARHGDIB ARPC1B ARPC2 ARPC3 ARPC4 ARPC5 ARRB2 ARRDC4 ATG2A ATG3 ATP11B ATP13A3 ATP2A3 ATP6V0B ATP8A1 ATP8B4 AZU1 B3GNT2 BAZ1A BAZ2A BLTP3B BNIP3L BRI3 BSDC1 C19orf38 C5AR1 C5AR2 CAMLG CAP1 CAPG CAPN1 CAPNS1 CAPZA1 CAPZA2 CAST CAT CBLB CCND3 CCNG2 CCNI CCPG1 CCR1 CD164 CD37 CD47 CD84 CD9 CDC42 CDC50A CDK2AP2 CEBPE CFD CFL1 CHD7 CHMP2A CLINT1 CNN2 CORO1A COXFA4L3 CPD CPNE3 CRISP3 CSF3R CSTA CTNNB1 CTRC CYBA CYBB CYFIP2 CYP4F3 DAGLB DAZAP1 DBNL DDX17 DEGS1 DENND4A DENND5A DHRS11 DIAPH1 DOCK8 EAF1 EDEM1 EDEM3 EHD1 EIF4E3 EIF4G2 EMB EMC3 EML4 ENO1 EP300 ETHE1 ETS2 FAM135A FBXL5 FBXO9 FCER1G FERMT3 FES FGD3 FGR FLI1 FLII FLNA FLOT1 FLOT2 FMNL1 FNIP1 FOLR1 G0S2 G6PD GADD45A GAPDH GCA GGNBP2 GINM1 GLIPR2 GMFG GNAI2 GNAI3 GNB1 GNG10 GOLIM4 GPAT4 GPI GPR160 GPSM3 GRK2 GRK6 GRN GSN GYG1 HACD2 HACD4 HCK HCLS1 HERC1 HIGD1A HIP1R HIPK1 HIPK3 HK3 HMGB2 HMGN2 HNRNPLL HYCC1 IFNGR1 IKZF1 IL6R INTS6L IQGAP1 IRF2BP2 IRS2 ITGA5 ITGAM ITGB2 JAK2 KAT5 KDM7A KIAA0513 KLF3 KLF5 KLF6 KTN1 LAMP1 LAMTOR1 LAMTOR4 LAPTM4A LAPTM5 LASP1 LBR LCP1 LDHA LENG8 LPGAT1 LRRFIP1 LTA4H LTF LY75 LYN MAP1LC3A MAP1LC3B MAP3K1 MAP4K4 MAPK1 MAPK14 MAPK1IP1L MAPKAPK2 MAPRE1 MARCHF7 MBOAT7 MEGF9 MGAT4A MGST1 MIER1 MINDY2 MMP8 MMP9 MOB1A MPC2 MS4A8 MSL1 MSN MSRB1 MTDH MTMR3 MXD1 MXI1 MYCBP2 MYL12A MYO1F MYO1G NCF4 NCKAP1L NECAP1 NFIL3 NHERF1 NIBAN1 NIN NOCT NOL7 NT5C2 NT5C3A NT5DC2 OAZ1 ODC1 OLR1 ORMDL2 OSTF1 P4HB PADI4 PAK2 PAM PCBP1 PCMT1 PDLIM7 PDZD8 PELI1 PET100 PFKFB2 PFKFB3 PGD PGK1 PGLYRP1 PIAS1 PKN1 PLAUR PLEKHA2 PLP2 PLXNC1 PNP PNPLA8 PPA2 PPBP PPP1R12A PPP1R18 PPP1R3B PPP2CA PPP2R1B PPP2R5A PPP3CA PRAM1 PRDX5 PRKCB PROK2 PRPF40A PSTPIP1 PTBP3 PTPN12 PTPN18 PTPN6 PYGL R3HDM4 RAB10 RAB11A RAB18 RAB1A RAB31 RAB5A RAB8B RAC2 RAD21 RANBP9 RAP1B RAP2A RASA2 RASSF2 RCSD1 RETN RGS18 RGS19 RGS2 RIN3 RIOK3 RNASE4 RNF10 RNF149 RNF181 ROCK1 ROGDI RPS6KA1 RUNX1 S100A11 S100A12 S100A8 SAP30 SDCBP SDCCAG8 SEC62 SELL SERINC1 SERPINB1 SERPINB10 SH3KBP1 SHOC2 SIRPA SKAP2 SLC10A3 SLC25A24 SLC71A1 SLC71A2 SMAP2 SMC4 SP3 SPI1 SPTBN1 SRI SSR1 STAG2 STAM2 STAT3 STK17A STK38 STK38L STOM STXBP2 STXBP5 SUCO SVIL SYPL1 TALDO1 TBC1D9B TCIRG1 TCN1 TFDP2 THY1 TKT TLN1 TM6SF1 TM9SF2 TMBIM6 TMCO1 TMEM50B TMEM87A TMOD3 TMX3 TNFAIP6 TNFAIP8 TOP2B TP53INP1 TPI1 TPM3 TRA2B TREM1 TRIB1 TRIP12 TSPO TUT7 TXN TYROBP UBE2B UBE2D2 UBN1 UBXN11 UGP2 USP15 VASP VCAN VDAC2 VEZF1 VIM VSIR WAC WAPL WBP2 WDR1 WIPF1 YTHDF3 ZBTB22 ZDHHC20 ZFAND6 ZYG11B ZYX
Column: ADVS-11-2403095-s017.xlsb-Myelocytes_DEGs-gene

Genes (459): ABLIM1 ACOT13 ADAM9 ADD3 AEBP2 AHI1 AKAP17A ANGPTL4 ARF6 ARHGAP25 ARHGAP30 ARID4A ARID4B ARL6IP5 ARPC5L ARRDC2 ATP2B1 ATP5MC2 ATP5PO ATP6V1G1 BANK1 BCL10 BCL3 BCLAF1 BLNK BRD9 BRIX1 BTF3 BTF3L4 C11orf58 C1QBP C6orf62 CAMK2D CAMLG CCNB1IP1 CCND2 CCNL2 CCR7 CCT3 CCT4 CCT5 CCT8 CD19 CD37 CD40 CD48 CD79A CD79B CDNF CEP170 CEP192 CHD1 CHD4 CHRAC1 CLIC4 CMTM7 CNBP CNOT6L CNOT7 COPS2 CORO1A CREB1 CREM CSGALNACT2 CSK CTSH CUL3 CXCR4 CYB561A3 CYBB CYCS CYP51A1 CYTH1 DAZAP1 DDX18 DDX21 DDX46 DDX5 DENND2C DENND4A DHX15 DHX36 DKC1 DNAJA1 DNAJA2 DNAJB6 DNAJC10 DUSP5 DUT DYNLT1 DYRK3 EAF2 EBF1 EEF1A1 EEF1B2 EEF1D EEF1G EEF2 EIF1 EIF1AX EIF1B EIF2S2 EIF3A EIF3E EIF3F EIF3G EIF3H EIF3I EIF3J EIF3L EIF3M EIF4A1 EIF4A3 EIF4B EIF4G3 EIF6 ELF1 EMILIN2 EML4 EMP3 EPS15 ERBB3 ERLEC1 ERO1B ESD ESYT2 EVL EZR FADS3 FBL FBXO11 FBXW11 FLI1 FOXP1 FUS FYTTD1 G3BP1 GABARAPL2 GGCX GIMAP4 GLA GLRX3 GNA13 GPR174 GPR183 GPX1 GRB2 GTF2B GUK1 H3-3A HES1 HIGD2A HLA-DOB HLA-DRA HNRNPA1 HNRNPAB HNRNPDL HNRNPH3 HSD11B1L HSP90AB1 HSPE1 HVCN1 ID3 IFI30 IFNGR2 ILF2 IMP3 IRF2BP2 IRF4 IRF8 IRS2 JARID2 JOSD1 KARS1 KLF13 KLF2 KMT2E KRAS LIMD2 LLPH LMTK2 LY86 LYN MACF1 MAGOH MAMDC4 MAP3K1 MAT2A MED13L MED4 MEF2C MEF2D MEPCE MFAP1 MIA3 MID1IP1 MIF MKNK2 MNDA MORF4L1 MOV10 MPHOSPH8 MRPL52 MRPL57 MRPS25 MRPS26 MS4A1 MSMO1 MT-ATP6 MT-CO3 MT-CYB MT-ND1 MT-ND2 MT-ND3 MT-ND4 MTA2 MTF2 MTSS1 MYADM MYC MYCBP2 MYO1G MZB1 NAP1L1 NCF4 NCOA3 NFKB1 NFKBID NIFK NME2 NOL4L NOLC1 NOP56 NOP58 NPM1 NR4A1 NSA2 NT5C2 NUCLEOLIN NUDT3 ODC1 OSBPL9 OTULIN PABPC1 PABPN1 PAIP2 PAX5 PDCD10 PDE4B PDIA6 PEA15 PECAM1 PER1 PFDN2 PFKFB3 PGLS PHACTR1 PHF5A PIK3AP1 PIM3 PLCG2 PLD4 PLEKHA2 PLEKHF2 PML POLE4 POLR1C POLR1D POLR1F POP7 POU2AF1 PPIA PPP1CC PPP3CA PRDX1 PRDX5 PRKCB PRKD3 PRMT1 PSMB8 PSME1 PTMA PTPN18 RACK1 RALGPS2 RAN RASA3 RASAL2 RASGRP2 RASSF3 RBM3 RBM38 RBM39 RBM8A RCSD1 REL RER1 RETREG1 REV1 RILPL2 RIPOR2 RNF19A RNMT RPIA RPL10 RPL10A RPL11 RPL14 RPL15 RPL17-C18orf32 RPL21 RPL22 RPL22L1 RPL23 RPL23A RPL27 RPL28 RPL29 RPL3 RPL31 RPL34 RPL35 RPL35A RPL36A-HNRNPH2 RPL36AL RPL37 RPL38 RPL39 RPL4 RPL5 RPL6 RPL7 RPL7A RPLP0 RPLP2 RPS11 RPS12 RPS13 RPS15 RPS15A RPS16 RPS17 RPS18 RPS19 RPS2 RPS20 RPS21 RPS23 RPS25 RPS27A RPS27L RPS28 RPS3 RPS3A RPS4X RPS5 RPS8 RPS9 RPSA RSL1D1 RSL24D1 RSRC2 RTF2 RTRAF RYBP SAFB SAP30 SCAF11 SCAND1 SELENOH SERBP1 SERINC5 SERP1 SF3B6 SH3BGRL3 SINHCAF SIT1 SLC25A3 SLC25A36 SLC25A6 SLC4A7 SMARCA4 SMARCE1 SMC6 SMCHD1 SMIM14 SNRPA1 SNRPC SNRPD1 SNRPE SNRPF SNRPN SNU13 SNX2 SP110 SPIB SPTBN1 SQLE SRRM1 SRSF10 SRSF2 SRSF5 SRSF6 SSB SSR4 STK17A STK24 STPG4 SUMO2 SWAP70 SYK SYNCRIP SYPL1 SZRD1 TAF1D TAF9 TCEA1 TCERG1 TCF3 TCP1 TCP11L2 TERF2IP TGFB1 THRAP3 TIMM17B TLE4 TMEM123 TMEM131L TMX4 TNFRSF13C TNPO1 TOB2 TOMM20 TOP2B TOPORS TP53 TP53I11 TPM3 TRA2A TRAF4 TRAPPC5 TSPAN3 TUBB2B UBAP2L UBXN1 USP1 VTI1B WTAP YPEL3 YTHDF2 YWHAH ZBTB10 ZBTB18 ZC3H14 ZCCHC7 ZFP36L1 ZNF277 ZNF318 ZNF70
Column: ADVS-11-2403095-s017.xlsb-B_cells_DEGs-gene

Paper: PMC11321654 (part 2 of 9)
